Paper: PMC12140383 (part 2 of 2)
Source: Rummagene, which extracts columns of genes from supplementary tables. Genes are given as human symbols even where the study used another organism, and not in the table's order.

Column: ADVS-12-2415205-s001.xlsx-Table_S9-Table_S9_Venn_diagram_of_gene_regulated_by_module_1_and_marker_genes_of_Cluster_1_4
Genes (961): MBOAT7 PDCD10 PACSIN2 SNX11 GPR160 NPTN RERE GDI2 CARD8 TRPC4AP EPB41 TWF2 COQ7 TGFBR2 CNTNAP3 KCNJ2 SLCO3A1 FAM89B STX7 RCOR1 ZNF787 CIC BPTF SULF2 TLK2 HSPBAP1 PSMB10 ZNF710 SLC44A2 EIF1B MS4A6A TMUB2 IL2RG ITGA5 NCOA6 NIPBL HNRNPK DSE PLEKHB2 CARS2 GAPT FERMT3 NFE2L2 ST8SIA4 NAGK CHMP2B ZNF687 KBTBD2 UBA52 FBXW7 RPL13A IGSF6 HNRNPF KCNE3 GPR132 GCC2 LSM14A NSMAF TP53I11 ABCA7 MBOAT1 DUSP18 FGR MXD1 LRRFIP1 CEP350 NFKBIZ KDM5A ETS1 FCGR2A TNFRSF1B USP22 SERTAD2 TLR6 SUDS3 FOS EIF4E PTTG1IP PTPN12 PPM1B NCLN AP1S2 SMG7 UBE2H YTHDC1 FRY PPP3R1 ST3GAL2 RNF149 SORL1 NR3C1 WNK1 ITGAL PHF20 ACIN1 AKIRIN2 C19orf38 DUSP1 SYF2 PCYT1A SF1 TCF25 SSR2 MSRA KRCC1 CTDSP2 COPB2 SBNO2 FHIP2A SIRPA CD48 CSNK1D SMCHD1 MSL2 OSBPL1A MEFV GLYR1 PPP1R11 RALY TOB1 GOLPH3 DOCK11 FGD4 WIPI1 EP300 TUBA1B BAZ2A ZNF652 RPS16 ARHGAP4 BTN3A2 SSNA1 B3GNT8 INTS6 MCOLN1 UBE2D2 EXOC3 CSGALNACT2 LILRB3 PRMT2 HIF1A CDK11B LIN7A DEGS1 FAM174A TMEM33 RAB1B THAP1 FUT7 PCNP RNF167 SMARCD2 HK3 AKT1 FNBP1 CANT1 TXNRD1 TNFRSF1A EIF4EBP2 ARHGAP25 TMEM184B RAPGEF1 TFDP1 IL13RA1 STX6 ARID4A RPL34 POLR2J YPEL5 TSG101 PPP1R10 TPST2 ATP6V1C1 FAU ELF4 SP1 RALGPS2 COMMD6 TUBA1A RIT1 VAV3 RSBN1 RRAGD OSM ATP6V1E1 FOLR3 SLC39A1 CTSA MICAL1 MIER1 XRCC5 HECW2 SUMO2 SPG11 PPFIA1 CEACAM3 NMI EFHD2 KLF3 APH1B TFEB ASH1L FBRS CHSY1 SLC25A3 LPP SLC12A6 REEP5 SNX6 RNF11 EXOC6 SLC43A2 PGLYRP1 ZC3H6 ROCK2 YME1L1 ABCA1 MAX USF2 ARRDC3 LPIN2 RAB43 GOLGA7 ADD1 THBD STAG1 GATAD2A RNF146 BCORL1 CTNNB1 FOSB TGFA IRF2 ITM2B EXOC7 MLKL NADK EHBP1L1 RPL19 CDK19 NFAT5 ARID3B ASXL2 TSC22D3 RAP1B TRIP12 SSU72 DECR1 ARID1A FNDC3A SLC38A2 LAPTM5 RGS18 CLN3 NPEPPS UNC13D ID2 STK40 ZKSCAN1 PLEKHG3 CLPTM1 ZDHHC17 TBC1D10B TNFAIP8 FURIN VPS35 POLR2J3 TFE3 TTLL3 HNRNPA3 EGLN1 PRPF40A GMIP POLD4 ANKRD12 TMBIM6 HLA-E NUP153 WIPF1 ZFP91 UBE2Q1 PRKACA USP32 SETD5 ELOVL5 HDLBP NCOR1 PTGER4 CALM2 TOP1 BRWD3 ZNF592 RAP1GAP2 DAZAP2 MGRN1 TAGLN2 FAM53C TMBIM1 C6orf62 RPS26 RNF166 PSMC1 NTNG2 EZH1 UBXN1 RARA BAZ2B PPT1 TADA3 NUDT4 LASP1 HCK NF1 CTSZ RNF138 FEM1C PGAM1 POLR2C SLC25A37 PSD4 PRCP SDF2 SDHB SLC22A4 TLR2 RPL36AL FPR2 FCGR3B ZNF429 RPL31 NHS CUX1 TM9SF3 YPEL3 CWC15 LTB CASP4 EDEM3 RPS18 RAB1A KLF7 LTB4R TAOK3 DAXX VAMP3 TMCC1 UBE2D3 TMEM59 PPP6R1 H3-3B FBXO9 TMEM91 CBX3 RAB14 CSNK1A1 LRRC4 NEK7 TTC1 KDM6B KIAA0319L RNF44 SLC25A44 CBFA2T3 MAP7D1 PELI2 PAFAH1B2 CYB5R4 SNN MECP2 BRAF YY1 TPR PTPRJ RPL18 KDM5C CDC42EP2 MAPKAPK2 TLR1 MEF2A ARFGEF1 PPP2R2A TRIOBP CEBPB HLA-C ADIPOR1 CSNK1G2 HAPSTR1 RFFL NEDD9 RHOB ATP6V0B AFF4 DCAF12 TM9SF2 HDAC4 LYN KIAA0040 HDAC7 RNF19B LTBR OSBPL11 LRCH4 TOLLIP RBM39 MKNK2 FHL3 ULK1 DYRK1A AKIRIN1 EIF1 HNRNPUL2 BMP2K TAF10 RRAGC LRRC25 GLTP UBB PLEKHA2 CAMKK2 VEZF1 RRBP1 IWS1 NINJ1 PDLIM2 EIF4A2 RNASEK TNRC18 ZBTB7A SPSB3 EGLN2 SPEN RAC1 RASA4 ARHGAP26 SEMA4D AGTRAP EXTL3 FAM120AOS MYO9B LMTK2 WWP2 CTDNEP1 YIPF3 KDM6A EFR3A STK38L GAB2 PIP4K2A RPS29 PPM1M JUNB GDE1 NDRG1 CD53 SIGLEC14 ILK RPL29 NR1H2 UBAP1 PLCB2 KDM3B RPL21 CHD4 MAPRE1 STAG2 AFTPH SPAG9 OPRL1 TPT1 SUPT4H1 CEBPA MAEA RIN3 EPS15 DGCR2 LRFN1 NT5C2 RAB11FIP4 RFX1 CGGBP1 AURKAIP1 F11R STARD3NL TSPAN14 CD164 RSBN1L ZNFX1 INPP4A CD177 BCAP31 CD300A ARPP19 CAPG ZFAND3 LMTK1 WIPI2 FBXO38 SBF2 SIGLEC9 USP8 RSU1 ANKHD1 TAGAP ZFR GRB2 NUAK2 N4BP2L2 SLC12A9 NFATC3 ORM1 MPZL3 IP6K1 RNF38 NOSIP MYADM ALDOA STK24 RASSF3 RNPEPL1 JDP2 CSAD CFP TLR10 PLEKHO2 CASC3 TMEM167B PTPN6 CMTM6 KIAA0513 NCOA1 CD14 ITPRIP CYLD MED28 HMGCR UTRN RAB37 CHD2 PPP1R9B PSMD4 HECA MYO1F UBE2M CRK GABARAPL1 STX3 PPP4C BTNL8 STX11 CHMP1B UBE2B ARL11 BUD31 SH2B2 ADNP TRABD OGFR ATP11A PAK2 MARK2 SH3BP5L PRKAR2A GALK1 FOXN3 TRAPPC1 AGPAT2 EIF4H ARF3 DAPK2 PDAP1 AP2B1 TBC1D10C AKAP8L PLEKHF2 TOP3A SAMSN1 ARL8A ARG1 GNA13 EEF2 GNB1 DPH3 HRH2 SF3B2 COX6A1 PDE7A NCF2 NFKB1 UBTF PRMT2IP TOM1 AATF OAZ2 EIF3H CHD8 RALBP1 UBR2 CSF2RB SGTB H6PD HLX CAPZA2 SP100 CLEC4D CNOT3 RPS9 ANXA5 ADM LSM10 PPP6R2 CD300LF MAN1A1 OXSR1 HNRNPH2 RAB11A KLF2 PARP8 PPP1CA TP53INP1 ACAA1 HPCAL1 CCDC69 SSH2 PRKD2 TNFRSF9 MAST3 FLII STAT3 ANXA1 AVL9 ZFTRAF1 CTDSP1 PLEK NACC2 RAB32 ITPK1 C1orf162 TLE3 PILRA EIF2S3 FBXO33 PHF12 GNAI2 ZFP36L1 CTCF TESC XPO6 UBA1 SKI CHPT1 MICAL2 GYG1 CYFIP2 AP2A1 UPP1 FOXN2 NSD1 TES GSK3B PGM1 GBA1 ME2 TMEM43 ATP6V1A NUMB PLAUR CORO7 DCP2 FOXO3 SLC19A1 MSL1 SAFB BICD2 CHIC2 B9D2 ARHGEF1 PSTPIP1 NBR1 ERGIC1 PPM1F SERPINB1 TAPBP MVP UGP2 RGS14 RPLP2 ARLN NOP10 JUND HERC2 STK38 THRAP3 GRIPAP1 PCBP1 MAN1A2 IL18RAP DEF6 FLNA RGS3 TPRG1L TRIB1 SRSF3 CDC42SE1 ACAP2 PDCD6IP PREX1 COQ10B HELZ ATP2A3 RAB22A SASH3 UBE2R2 NAA50 RRP12 TNRC6B CCDC28A PCM1 FNIP1 WWC3 RFX2 UBE2D1 CYBRD1 WBP2 CCT5 EIF4B GRAMD1A ARAP1 STAT6 ELF2 MTF1 ARF1 CCND3 PPM1A CTSB RNF169 SOAT1 ROPN1L SF3A1 MED13 TCIRG1 ATP6V0A1 SDHC PHF23 STK10 PLEKHM1 DEK N4BP1 LY96 CPEB2 CXCR1 LPCAT3 RAP2C ZNG1E CEBPD BMX NOTCH1 MFNG DNAJC5 PTPN22 RTN4 LYL1 ATF2 YWHAH HIPK3 LPCAT1 CREB5 BRD4 KLHL24 ZC3H7A VPS26A DNTTIP1 HMGN4 ABHD3 ZFAND6 WAC CCM2 PAM16 SEC11A CYRIB POR SAMD4B AKAP10 H3-3A PSEN1 VPS37B NEDD8 KREMEN1 PRDM2 NDFIP1 MBP WAS TMEM11 CUL4B DDIT3 TACC1 PDXK RAB5A ZC3H18 ATF6B NRBF2 ETS2 GPBP1L1 AMD1 PWWP2A AGFG1 RAB11FIP1 KLHL8 TLK1 GSK3A CPSF2 RASSF2 CCNG2 ARHGEF2 LTAP1 HP KLF13 TRIM25 PURB PAG1 PBX2 ACAP1 HHEX ARID5A ATG3 SNX10 ARHGAP27 UBC KDM2A PIAS1 SEMA4A ATP6V1B2 ATXN7L3 MAPK3 PKN2 CTDP1 DIP2B PTGS2 ST3GAL4 VCL NFKBID ARHGDIA GATAD2B KCTD12 TBKBP1 REL CAMK2G HIPK1 KIF13A YIPF4 PHF20L1 SIGLEC5 PACS1 NUP98 ITPKB GNS DENR FBXL20 PLEC STAU1 GALNT3 MGAT1 RUFY1 BECN1 ZDHHC5 PFKFB3 KPNB1 RPS6 NDE1 QSOX1 GRK6 SUN2 ITCH LAMP2 AZIN1 ZMAT2 GABARAP TSC22D4 JAK2 TRAF3IP3 ARHGDIB KRAS PHACTR1 B3GNT2 UBL3 VPS4B ARHGAP1 HDAC5 PNPLA2 MED11 OSBPL2 DHX9 EPN1 SLC24A4 PAFAH1B1 MAP3K5 DEF8 SLU7 RAB4B TXNIP PNRC1 FPR1 SRI STX4 PAPOLA CCDC88B FBXO11 ABCG1 CD93 MGAT4A ZBTB7B SEC14L1 INO80D FAM13B FXYD5 KCMF1 SH3BP2 THOC5 RYBP ZNF646 CEACAM4 LITAF WLS RABGEF1 RAB24 SLC15A3 RPS11 RPL9 CRTC2 CRLF3 RAD23B AP1G1 RCBTB2 MANSC1 TLR5 ANKRD17 RPL23 AKNA RASGRP4 MTMR10 FES PXK OS9 CUL3 UPF2 PCBP2 CDK14 RAB21 VAV1 RASGRP2 PDK3 HS1BP3 PPIG C1GALT1 TADA2B APC TNFSF14 TRMT112 TAX1BP1 TREML2 PSENEN KRT23

Column: ADVS-12-2415205-s001.xlsx-Table_S9-Unnamed_1
Genes (149): UBALD2 GNG2 USP10 OGFRL1 MT-ND3 KDM7A CLEC12A AGO4 EEF1D HSDL2 COX5B ATRX LIMK2 APMAP ALOX5 MAP3K1 RBP7 ZNF106 MARF1 FCER1G MT-CO3 CACUL1 NCF1 STK17A CKLF ACSL4 CALM3 RFLNB GRK2 MNDA FAR1 SYNE2 SNX18 PPP1R12B WDR1 GPR27 CR1 ABTB1 PJA2 TGOLN2 CD302 LAMTOR4 DHRS7 ATP5F1E CYSTM1 TBC1D1 RNF130 DOCK2 JAML PHIP CXCL1 ANXA3 CCDC71L ATP5MJ RAB5IF BLTP1 GNG5 HSD17B11 BST1 RPS27 CFD PTEN KIAA0232 IL4R BCL2A1 LRG1 H2AC6 PTBP3 MT-CO1 FAM107B CNN2 NDUFA1 MTHFS MSRB1 IRAK3 NDEL1 APLP2 S100P PIP4P2 BOD1L1 ADGRG3 LST1 RTF1 STX16 MT-ND4 ITGAM RAB3D PSMA7 TALDO1 PADI4 MOSPD2 PCNX1 SEPTIN7 ARHGAP45 FBXL5 AP5B1 LAT2 ADGRE3 MT-CO2 TMOD3 GLRX CLEC4E RTF2 CDKN2D GLIPR1 PRKDC CSF2RA MT-ATP6 CARD16 SEC62 ATP5MG MAPK1 LPCAT2 PLBD1 DPYD CD58 MT-CYB RAB18 SOS2 NSD3 PGD F5 RAF1 CTSS SKAP2 TNFSF10 S100A4 CYTH1 ELOB CXCL8 CHCHD2 COX6B1 MORF4L1 DOCK8 PRPF38B SH3BGRL G0S2 DENND3 RESF1 C18orf32 WDR26 CKAP4 HYCC2 IKBIP GCA LAMTOR5 SOCS3 PADI2 HACD4

Column: ADVS-12-2415205-s001.xlsx-Table_S9-Unnamed_2
Genes (390): JAK1 CAPZB SIRPB1 PIK3CG LAMP1 TAOK1 SYNE1 ADAM8 RNF145 ZBED11 PGK1 SH3KBP1 MEGF9 AGTPBP1 UBN1 RHOA PYGL RAC2 RAB27A DBNL ARPC4 TLR8 STXBP2 PSMB3 HMGB2 CFLAR UBL5 VNN2 ACTR2 RTN3 TIMP2 IL1R2 SNAP23 BNIP2 IRS2 ADAR TMBIM4 MACROH2A1 CLTC CD63 TYROBP TMSB4X NPL IFNGR2 PLXDC2 MARK3 TGFB1 STK4 SRGN RXRA TLN1 DYNLT1 MYH9 NDUFB3 CLIC1 S100A8 SRP14 IL1RN EIF4G2 DNAJC3 SDCBP SERF2 QPCT BNIP3L FLOT1 TMCC3 KIF5B TMEM71 CST7 STEAP4 FKBP5 S100A6 RALB IKZF1 CHMP2A FOXP1 CAT TUBA4A CLIP1 BCL6 SENP6 ACTN1 SP3 TAB2 ASAH1 SLC11A1 ECE1 RNF10 WASF2 SH3BGRL3 MAP4K4 MCTP2 DDX60L CNPY3 RPS6KA1 IQSEC1 ARRB2 SLC40A1 CD55 FAM120A SELL SLC2A3 CDA FMNL1 FLOT2 ARPC3 ANXA11 IFRD1 NUP214 FGD3 PPP1R3B KCNJ15 ACTN4 USP3 ARHGAP9 CBL MBD2 SRPK1 RAB7A SH3GLB1 IL17RA LYZ TPM3 LIMD2 TNIP1 AKAP13 CCNDBP1 LRP10 CTSD PLXNC1 IGF2R RPS15A FTL MAP3K3 CMIP PLP2 ALOX5AP ATP6V0C MAP3K2 ZC3HAV1 ZNF467 SELPLG FRAT2 RPL17 MTPN SVIL NARF LILRA2 LCP1 IQGAP1 ZYX PPP2R5A NUP50 TSPO RNF141 NHSL2 PIK3CD PYCARD ICAM3 SNRK WDFY3 CAST KDM4B SRPK2 CREBBP BRI3 CPD NACA MAPK14 PCMTD1 CD37 DIAPH1 ORAI2 RAB10 SNX3 LBR ITGB2 STAT5B MYD88 CHST15 CD44 PTPRE ATP6V0E1 SIPA1 ABHD5 RHOG MME PRR13 PDLIM7 GNAS KIDINS220 NBEAL2 HNRNPA2B1 PPP1R12A NAMPT FKBP8 RAB8B NFAM1 CTBP2 GLIPR2 CAB39 LPGAT1 TMX4 ARID3A SPI1 TKT CDC42 ATP6V0D1 CSTB E2F3 PTK2B MAP2K3 PPP3CA ARPC1B MYL12B S100A12 TSEN34 TLR4 FCN1 CAP1 RBM47 ASAP1 PAIP2 IL6R APBB1IP GMFG PHC2 FLI1 SPATA13 C5AR1 ALPL ACSL1 MGAM ZNF217 STK17B RPL39 LSP1 DOK3 DENND5A IGF1R MMP9 OSTF1 EIF4E3 CMTM2 RPS6KA3 GPSM3 STXBP5 LILRA5 ARPC5 ANP32A WSB1 NIN GLT1D1 YWHAZ VAPA BLOC1S1 RBL2 TXN GRN GTF2I SLA PHF3 EHD1 RPL37 SHOC2 NQO2 CALM1 OSBPL8 DYSF DDX6 PRKCB NFIL3 ZNF281 MDM4 PICALM ARHGAP30 CORO1A RPS14 ACOX1 KIF1B RAB31 EIF2AK2 SLC16A3 OAZ1 BASP1 ANKRD11 PHF21A PFN1 PPP4R2 IMPDH1 KLF6 IPMK ARPC2 CPEB4 CCPG1 PSAP TBL1X BTG1 ITSN2 LRRK2 S1PR4 HCLS1 ANPEP LYST HSPA1A HIP1 SUB1 PXN ACTB FRAT1 AQP9 IFITM2 PAK1 USP9X MKRN1 NCF4 METTL9 RASSF5 ENTPD1 EEF1A1 LMNB1 CYBA PRDX5 ATM CDC42EP3 APAF1 S100A9 MMP25 SNX27 GAPDH RGS2 IL10RB RBMS1 MYL6 CAPZA1 UBXN2B NLRP12 FGL2 HEBP2 CCNI CSK ACTG1 RB1CC1 RAD21 S100A11 CFL1 B4GALT5 IFNAR1 MSN NFE2 SULT1B1 FOSL2 RPL28 VIM AHCTF1 YWHAB CSTA CRISPLD2 DGAT2 CYP4F3 TLE4 BIN2 ADD3 PRKCD MSL3 EVI2B VASP RNF24 ZFYVE16 GNB2 ATP11B REPS2 MYL12A HMGB1 RGS19 FKBP1A EMB ROCK1 IVNS1ABP SERINC3 CDV3 BCL3 IL16 INPP5D ANKRD13D EMP3 PROK2 SMG1 RAB2A ACTR3
